Gene lists read by software from the paper's tables and supplementary files (Rummagene). Names were converted to human gene symbols, whatever the organism studied; row order is not kept.

Genes (14): MYH11, TGFBR1, FBN1, ABCC6, LTBP1, TGFBR2, SAXO6, CDK7, AGTR1, NOS3, TGFB2, ACVRL1, SMAD6, MMP2
Column: 12265_2011_Article_9263.nxml--Gene_name
Caption: effect on protein and conservation score with NRA% ranging from 3% to 25% (Table **4**)  List of novel variants selected for capillary sequencing confirmationTGFB2LTBP1TGFBR2AGTR1CDK7NOS3TGFBR1ACVRL1MDM1FBN1SMAD6MYH11ABCC6MMP2

Genes (43): ACVRL1, NOS3, TGFBR2, TIMP1, CDK7, ENG, MYH11, TGFB3, MDM2, ACVR1B, ABCA1, CDKN2C, CDK6, TGFB1, CDKN2D, TGFB2, LTBP1, ACTA2, MMP2, TP53, SMAD7, MMP9, FBN1, CDK5, CDK4, CDKN2A, TGFBR1, ELN, SAXO6, TGFBR3, DCN, CDK2, SMAD6, ABCB5, CDKN2B, MTHFR, CDK1, SMAD3, ACE, SMAD4, THBS1, ABCC6, SMAD2
Column: 12265_2011_Article_9263.nxml--Ensemble_gene_name

Paper: PMC3099005
